Source: Rummagene, which extracts columns of genes from supplementary tables. Genes are given as human symbols even where the study used another organism, and not in the table's order.

Genes (2434): A1BG, A2M, AARS1, ABCB6, ABCC1, ABCC4, ABCE1, ABCF1, ABCG2, ABI2, ABI3BP, ACACA, ACAN, ACAP2, ACAT2, ACE, ACHE, ACLY, ACO1, ACOT7, ACP1, ACSL4, ACSS2, ACTA2, ACTB, ACTG2, ACTL6A, ACTN1, ACTN2, ACTN4, ACTR1A, ACTR2, ACTR3, ACYP2, ADA, ADAM10, ADAM15, ADAM17, ADAM9, ADAMTS13, ADAMTS7, ADAMTSL1, ADAMTSL2, ADAMTSL4, ADD1, ADD2, ADD3, ADGRE2, ADGRG6, ADH1C, ADH5, ADIPOR1, ADK, ADSL, ADSS2, AEBP1, AFM, AFP, AGL, AGO2, AGRN, AGTRAP, AHCY, AHCYL1, AHNAK, AHSA1, AHSG, AIDA, AIMP1, AIMP2, AK1, AKAP12, AKR1A1, AKR1B1, AKR1C2, AKR1C8, AKR1D1, ALAD, ALB, ALCAM, ALDH16A1, ALDH1A1, ALDH1L1, ALDH7A1, ALDH8A1, ALDH9A1, ALDOA, ALDOB, ALDOC, ALPL, AMBP, AMDHD1, AMPD2, AMY1A, ANAPC1, ANGPT1, ANGPTL2, ANGPTL3, ANGPTL4, ANGPTL6, ANK1, ANKFY1, ANKRD13A, ANKRD36, ANO6, ANOS1, ANP32B, ANPEP, ANTXR1, ANTXR2, ANXA1, ANXA11, ANXA2, ANXA3, ANXA4, ANXA5, ANXA6, ANXA7, ANXA8L1, AOC1, AOC3, AOX1, AP1B1, AP1G1, AP1M1, AP1S1, AP2A1, AP2A2, AP2B1, AP2M1, AP3B1, AP3D1, AP3S1, APAF1, APCS, APEH, APEX1, APLP2, APMAP, APOA1, APOA4, APOB, APOBEC2, APOC2, APOC3, APOD, APOE, APOH, APOM, APP, APPL1, APRT, ARCN1, ARF3, ARF4, ARF5, ARF6, ARFGEF2, ARG1, ARHGAP1, ARHGAP17, ARHGAP18, ARHGAP25, ARHGAP35, ARHGAP4, ARHGAP45, ARHGDIA, ARHGDIB, ARHGEF1, ARHGEF18, ARHGEF2, ARHGEF7, ARL1, ARL3, ARL6IP1, ARL8A, ARL8B, ARMC8, ARPC1A, ARPC1B, ARPC2, ARPC3, ARPC4, ARPC5, ARPC5L, ARRB1, ARRDC1, ART4, ASAP2, ASL, ASNS, ASPN, ASS1, ATG2B, ATG3, ATG7, ATG9A, ATIC, ATL3, ATP11C, ATP13A3, ATP1A1, ATP1A2, ATP1A3, ATP1B1, ATP1B3, ATP2A3, ATP2B1, ATP2B3, ATP2B4, ATP2C1, ATP2C2, ATP5MC1, ATP6AP1, ATP6AP2, ATP6V0A1, ATP6V0D1, ATP6V1A, ATP6V1B2, ATP6V1C1, ATP6V1D, ATP6V1E1, ATP6V1H, ATP7B, ATP8B4, ATRN, ATXN10, ATXN2, ATXN3, AZGP1, AZU1, B2M, B3GAT3, B3GNT9, B4GALT1, B4GAT1, BAG2, BAG5, BAG6, BAIAP2, BASP1, BCAM, BCAP31, BCAT1, BGN, BHMT, BIRC6, BKGD, BLMH, BLVRA, BLVRB, BMP1, BMP10, BMP3, BPGM, BPNT1, BPNT2, BRD9, BRK1, BROX, BSG, BST1, BST2, BUB3, BZW1, BZW2, C16orf54, C1QTNF3, C1R, C1S, C2CD5, C3, C4A, C4BPA, C5, C6, C7, C8A, C8B, C9, CA2, CAB39, CAB39L, CACNA2D1, CACYBP, CAD, CADM1, CALD1, CALHM5, CALM3, CALML5, CALR, CALU, CAMK2A, CAMKK2, CAND1, CANT1, CANX, CAP1, CAPG, CAPN1, CAPN2, CAPN5, CAPN7, CAPNS1, CAPRIN1, CAPZA1, CAPZA2, CAPZB, CARHSP1, CARM1, CASK, CASP14, CASP6, CAT, CAV1, CAVIN1, CBLB, CBLN4, CBR1, CBR3, CBX3, CCAR1, CCAR2, CCBE1, CCDC80, CCDC91, CCM2, CCN2, CCNB1IP1, CCNY, CCT2, CCT3, CCT4, CCT5, CCT6A, CCT7, CCT8, CD109, CD151, CD244, CD248, CD276, CD2AP, CD33, CD34, CD36, CD37, CD38, CD4, CD44, CD46, CD47, CD48, CD53, CD55, CD58, CD59, CD5L, CD63, CD74, CD81, CD82, CD84, CD9, CD99, CD99L2, CDC16, CDC37, CDC42, CDC42BPB, CDC42SE1, CDC50A, CDH11, CDH13, CDH23, CDH24, CDIP1, CDK1, CDK2, CDSN, CEMIP, CFAP100, CFAP99, CFH, CFI, CFL1, CFL2, CHERP, CHI3L1, CHIA, CHL1, CHMP1A, CHMP1B, CHMP2A, CHMP2B, CHMP3, CHMP4A, CHMP4B, CHMP5, CHORDC1, CHRD, CHRNE, CHST1, CHST14, CHST3, CIB1, CILP2, CKAP4, CKAP5, CKB, CKM, CLASP1, CLDN10, CLDN11, CLEC11A, CLEC3B, CLEC5A, CLIC1, CLIC4, CLIC5, CLIP1, CLN5, CLSTN1, CLTA, CLTB, CLTC, CLTCL1, CLU, CLUH, CMAS, CMBL, CMKLR1, CMTM3, CMTM6, CNDP2, CNN2, CNNM3, CNP, CNTN1, CNTN4, CNTNAP4, COASY, COG5, COG7, COL10A1, COL11A1, COL12A1, COL14A1, COL15A1, COL16A1, COL18A1, COL1A1, COL1A2, COL28A1, COL2A1, COL3A1, COL4A1, COL4A2, COL5A1, COL5A2, COL5A3, COL6A1, COL6A2, COL6A3, COL6A5, COL6A6, COL7A1, COL8A1, COL9A1, COLEC10, COLEC11, COLEC12, COLGALT1, COMMD3, COMP, COMT, COPA, COPB1, COPB2, COPE, COPG1, COPG2, COPS2, COPS3, COPS4, COPS5, COPS6, COPS7B, COPS8, CORO1A, CORO1B, CORO1C, CORO7, COTL1, CP, CPB2, CPD, CPM, CPN1, CPNE1, CPNE2, CPNE3, CPQ, CPS1, CPSF2, CR2, CRIP1, CRKL, CRLF1, CRLF3, CRMP1, CRTAC1, CRTAP, CRTC1, CRYAB, CRYZ, CSDE1, CSE1L, CSF1, CSF1R, CSK, CSNK1G3, CSNK2A1, CSNK2A2, CSNK2B, CSPG4, CSRP1, CSTA, CSTB, CTBP2, CTDSP1, CTHRC1, CTNNA1, CTNNB1, CTNND1, CTPS1, CTPS2, CTSB, CTSC, CTSD, CTSF, CTSG, CTSK, CTSV, CTSZ, CUL1, CUL2, CUL3, CUL4A, CUL5, CUTA, CXCL12, CXCR4, CYB5R3, CYBB, CYBRD1, CYFIP1, CYFIP2, CYP4B1, CYRIB, CYSTM1, CYTH2, CZIB, DAAM1, DAG1, DAGLB, DAPK2, DARS1, DBI, DBNL, DCD, DCK, DCN, DCTN1, DCTN2, DCTPP1, DCUN1D3, DCXR, DDAH1, DDAH2, DDB1, DDT, DDX1, DDX17, DDX19B, DDX21, DDX39A, DDX3X, DDX5, DDX6, DEF6, DEFA1, DEK, DERA, DERPC, DGKA, DHFR, DHX15, DHX9, DIAPH1, DIP2B, DIPK2A, DKC1, DKK3, DLG1, DLGAP4, DMBT1, DMKN, DNAJA1, DNAJA2, DNAJB11, DNAJB4, DNAJC13, DNAJC28, DNAJC3, DNAJC5, DNAJC7, DNM1, DNM1L, DNM2, DNM3, DNMT1, DNPEP, DOCK10, DOCK2, DOCK8, DPP3, DPP4, DPT, DPYD, DPYSL2, DPYSL3, DSC1, DSC3, DSG1, DSP, DSTN, DUSP3, DUT, DYNC1H1, DYNC1I2, DYNC1LI1, DYNC1LI2, DYNLRB1, ECM1, ECM2, ECPAS, ECT2, EDC4, EDIL3, EEA1, EEF1A1, EEF1B2, EEF1D, EEF1G, EEF2, EFEMP1, EFEMP2, EFHD2, EFTUD2, EGFR, EHD1, EHD2, EHD3, EHD4, EIF1AX, EIF2B2, EIF2S1, EIF2S3, EIF3A, EIF3B, EIF3CL, EIF3D, EIF3E, EIF3F, EIF3G, EIF3H, EIF3I, EIF3J, EIF3K, EIF3L, EIF3M, EIF4A1, EIF4A2, EIF4A3, EIF4E, EIF4G3, EIF5, EIF5A, EIF5A2, EIF5B, ELANE, ELAVL1, ELMO1, ELOB, EMB, EMG1, EMILIN1, EMILIN2, EMILIN3, EML2, EML4, EMP3, ENAH, ENG, ENO1, ENO3, ENPP2, EPB41, EPB41L2, EPHA2, EPHB3, EPPK1, EPRS1, EPS15, EPS15L1, ERBIN, ERP44, ESAM, ESD, ESYT1, ESYT2, ETF1, EVA1B, EVPL, EXOC1, EXOC3L4, EXOC4, EXOC6, EXT1, EXT2, EZR, F10, F11, F11R, F13A1, F13B, F2, F5, F8, F9, FABP5, FAH, FAHD2A, FAM184A, FAM20C, FAM219B, FAM234A, FAM3C, FAP, FARP1, FARSA, FARSB, FAS, FASN, FAT1, FAT3, FAT4, FBLL1, FBLN1, FBLN2, FBLN5, FBLN7, FBN1, FBN2, FBP1, FCER1G, FCGBP, FCGR1A, FDPS, FERMT1, FERMT2, FERMT3, FGA, FGB, FGFR1, FGG, FGL1, FGL2, FH, FHL1, FHL2, FHOD1, FIBIN, FIGNL1, FKBP15, FKBP4, FKBP5, FKBP9, FLG2, FLII, FLNA, FLNB, FLNC, FLOT1, FLOT2, FLT4, FMNL1, FMOD, FN1, FNTA, FOXG1, FRMPD1, FRY, FRYL, FSCN1, FST, FSTL1, FTCD, FTH1, FUCA1, FUS, FXR1, G6PD, GABARAPL2, GALE, GALK1, GALM, GALNS, GALNT13, GALNT2, GALNT5, GALNT7, GALT, GANAB, GAPDH, GAPVD1, GAR1, GARS1, GART, GASK1B, GATM, GBA1, GBE1, GBP2, GC, GCA, GCLC, GCLM, GCN1, GCSAML, GDI1, GDI2, GDPD5, GEMIN4, GET3, GFPT1, GGA3, GGCT, GGH, GGT1, GGT5, GIMAP7, GLB1, GLG1, GLIPR2, GLO1, GLOD4, GLRX3, GLT8D1, GMFG, GMPPB, GMPR, GMPS, GNA11, GNA13, GNA15, GNAI2, GNAI3, GNAQ, GNAS, GNB1, GNB2, GNB4, GNE, GNG10, GNG11, GNG12, GNG2, GNG5, GNG7, GNPDA1, GNPNAT1, GNS, GOLGA7, GOLM1, GOLM2, GOLPH3, GOT1, GP1BB, GPC1, GPC6, GPD1, GPD1L, GPI, GPM6A, GPM6B, GPNMB, GPS1, GPX1, GPX3, GPX4, GRB2, GREM1, GRHPR, GRK2, GRN, GRWD1, GSDMA, GSK3B, GSN, GSPT1, GSS, GSTA1, GSTA4, GSTA5, GSTM1, GSTM2, GSTM3, GSTO1, GSTP1, GTPBP4, GYG1, GYS1, H1-4, H1-5, H2AC20, H2AC25, H2AX, H2AZ2, H2BC13, H2BC21, H3-3A, H3C1, H3C15, H4C1, HABP2, HAPLN1, HAPLN3, HARS1, HAS2, HAT1, HAUS1, HBA1, HBB, HBD, HBE1, HBG1, HCFC1, HDAC1, HDAC6, HDHD2, HEATR1, HEBP1, HECTD3, HEG1, HEPH, HERC4, HEXB, HGD, HGF, HGFAC, HGS, HIF1AN, HLA-A, HLA-B, HLA-C, HLA-DPA1, HLA-DPB1, HLA-DRA, HLA-DRB1, HLA-DRB3, HLA-DRB4, HLA-DRB5, HM13, HMCN1, HMCN2, HMGCS1, HNRNPA0, HNRNPA1L2, HNRNPA2B1, HNRNPA3, HNRNPAB, HNRNPCL1, HNRNPD, HNRNPH1, HNRNPK, HNRNPL, HNRNPM, HNRNPR, HNRNPU, HNRNPUL2, HP, HPCAL1, HPD, HPRT1, HPX, HRG, HRNR, HSD17B10, HSH2D, HSP90AA1, HSP90AB1, HSP90B1, HSPA13, HSPA1B, HSPA2, HSPA4, HSPA5, HSPA6, HSPA8, HSPB1, HSPB6, HSPBP1, HSPD1, HSPE1, HSPG2, HSPH1, HTRA1, HUWE1, HYOU1, IARS1, ICAM1, ICAM2, ICAM3, ICOSLG, IDH1, IFIT5, IFITM2, IFNGR1, IGF2, IGF2R, IGFALS, IGFBP2, IGFBP3, IGFBP4, IGFBP5, IGFBP7, IGLL5, IGSF10, IGSF8, IHH, IKBKB, IKZF2, IL1RAP, IL2RG, IL34, IL36G, ILF2, ILF3, ILK, IMPA1, IMPDH1, IMPDH2, INHBA, INPP4A, INPP5A, INPP5D, INSR, IPO4, IPO5, IPO7, IPO9, IQGAP1, IQGAP2, IRF5, ISOC1, IST1, ISYNA1, ITCH, ITGA1, ITGA11, ITGA2, ITGA2B, ITGA3, ITGA4, ITGA5, ITGA6, ITGA7, ITGAL, ITGAM, ITGAV, ITGB1, ITGB1BP1, ITGB2, ITGB3, ITGB5, ITGB7, ITGBL1, ITIH1, ITIH2, ITIH3, ITIH4, ITIH5, ITM2A, ITM2B, ITM2C, ITPA, JAK1, JAM3, JCHAIN, JUP, KALRN, KARS1, KATNB1, KCMF1, KCNAB2, KCTD12, KDM1A, KHSRP, KIAA0319L, KIAA1549, KIDINS220, KIF23, KIF5B, KIT, KLC1, KLC4, KLKB1, KNG1, KNTC1, KPLCE, KPNA2, KPNA3, KPNA5, KPNB1, KPRP, KRAS, KRIT1, KRT1, KRT10, KRT13, KRT14, KRT15, KRT16, KRT17, KRT18, KRT2, KRT20, KRT36, KRT4, KRT5, KRT6A, KRT6B, KRT73, KRT74, KRT77, KRT78, KRT80, KRT81, KRT82, KRT9, KTN1, KYAT3, KYNU, LAMA1, LAMA2, LAMA3, LAMA4, LAMA5, LAMB1, LAMB2, LAMC1, LAMP1, LAMP2, LAMTOR3, LANCL1, LAP3, LAPTM4A, LAPTM4B, LAPTM5, LARS1, LASP1, LAT2, LCAT, LCP1, LCP2, LDHA, LDHB, LDLR, LFNG, LGALS1, LGALS3, LGALS3BP, LGALS9, LGALSL, LIMS1, LIN7C, LITAF, LMAN2, LMBRD1, LMNA, LMNB1, LMTK3, LNPEP, LOX, LOXL2, LOXL3, LOXL4, LPAR1, LPL, LPP, LRBA, LRCH4, LRP1, LRP1B, LRP8, LRRC17, LRRC32, LRRC47, LRRC57, LRRC59, LRRIQ1, LRRN4CL, LRSAM1, LSM3, LSP1, LSS, LST1, LTA4H, LTBP1, LTBP2, LTBP4, LTF, LUM, LYN, LYPLA1, LYZ, M6PR, MACF1, MACROD1, MACROH2A1, MACROH2A2, MAGED2, MAMDC2, MAN1A1, MAN2A1, MAN2B1, MANBA, MAP1B, MAP1LC3A, MAP1S, MAP2K2, MAP2K5, MAP2K6, MAP3K5, MAP4K4, MAPK1, MAPK13, MAPK14, MAPK3, MAPK7, MAPK9, MAPKAPK5, MAPRE1, MAPRE2, MARCHF3, MARCKS, MARCKSL1, MASP1, MASP2, MAT1A, MAT2A, MATN1, MATN3, MATN4, MATR3, MBLAC2, MBTPS1, MCEMP1, MCM2, MCM3, MCM4, MCM5, MCM6, MCM7, MCTS1, MDH1, MDH2, MDK, MDN1, ME1, MEGF10, MEP1A, MET, MFAP2, MFAP4, MFAP5, MFGE8, MFSD1, MGAT2, MICAL1, MIF, MITD1, MKLN1, MLC1, MME, MMP11, MMP14, MMP2, MMP9, MMRN1, MOB1B, MOB3A, MON2, MOXD1, MPO, MPP1, MPST, MPZL1, MRC1, MRC2, MRI1, MSH2, MSN, MST1, MSTN, MT1X, MTAP, MTHFD1, MTPN, MTSS1, MUC5AC, MUC6, MVB12A, MVB12B, MVP, MXRA5, MXRA7, MYADM, MYBBP1A, MYCBP, MYCT1, MYH10, MYH14, MYH3, MYH9, MYL12B, MYL6, MYLK, MYO18A, MYO1B, MYO1C, MYO1D, MYO1F, MYO1G, MYO5C, MYOF, MZT2B, N4BP1, NAA15, NAA50, NACA, NAE1, NAGA, NAGK, NANS, NAP1L1, NAP1L4, NAPA, NAPG, NAPRT, NAPSA, NARS1, NASP, NAT1, NAT2, NBEA, NBEAL2, NCAM1, NCAM2, NCK1, NCK2, NCKAP1, NCKAP1L, NCS1, NCSTN, NDNF, NDRG2, NDST2, NECTIN2, NEDD4, NEDD8, NEGR1, NEK9, NELL2, NEO1, NF2, NFASC, NGLY1, NHERF1, NIBAN1, NIBAN2, NID1, NID2, NINJ1, NME1, NME2, NME3, NMI, NMT2, NNMT, NOL11, NONO, NOP56, NOP58, NOTCH1, NOTCH2, NOTCH3, NPC1, NPC1L1, NPEPPS, NPM1, NPTN, NPTX1, NQO1, NRAS, NRBP1, NRDC, NRG1, NRP1, NRP2, NSF, NT5C2, NT5C3B, NT5E, NTN1, NTN4, NUBP2, NUCB1, NUCB2, NUCLEOLIN, NUDC, NUDCD1, NUDT16L1, NUDT3, NUMA1, NUP160, NUP54, NUTF2, OAF, OGA, OGN, OGT, OIT3, OLA1, OLFML1, OLFML2B, OLFML3, OMD, OPTN, OSBP, OSBPL11, OSTF1, OTUB1, OTULIN, OXSR1, P2RY2, P2RY8, P3H1, P4HA1, P4HA2, P4HB, PA2G4, PABPC1, PABPC3, PABPC4, PACSIN2, PAFAH1B1, PAFAH1B3, PAG1, PAH, PAICS, PAIP2, PAK2, PALM, PAMR1, PAPPA, PARK7, PARP1, PARVB, PATJ, PBLD, PBRM1, PCBP1, PCBP2, PCDH12, PCDHGB7, PCLO, PCMT1, PCNA, PCOLCE, PCYOX1L, PDCD4, PDCD6, PDCD6IP, PDE5A, PDGFC, PDGFD, PDGFRB, PDIA3, PDIA6, PDLIM5, PDS5B, PDXK, PEAR1, PEBP1, PECAM1, PEF1, PEPD, PERP, PFAS, PFDN1, PFDN2, PFDN6, PFKL, PFKM, PFKP, PFN1, PFN2, PGAM1, PGAM4, PGD, PGK1, PGLS, PGLYRP2, PGM1, PGM2, PGM3, PGP, PGPEP1, PHF21B, PHGDH, PI4K2A, PI4KA, PICALM, PIEZO1, PIK3CD, PIK3CG, PIK3IP1, PIK3R1, PIP, PIP4K2A, PIP5K1C, PKD1, PKHD1L1, PKLR, PKM, PKN1, PKP1, PKP4, PLA1A, PLA2G2D, PLA2G4A, PLA2G7, PLAA, PLAC9, PLAUR, PLBD2, PLCB3, PLCG2, PLD4, PLEC, PLEK, PLEKHA2, PLEKHB2, PLEKHO2, PLG, PLIN3, PLOD1, PLOD2, PLOD3, PLPBP, PLPP3, PLS1, PLS3, PLSCR1, PLSCR3, PLTP, PLVAP, PLXDC2, PLXNA1, PLXNB2, PLXND1, PMM2, PMVK, PNP, PODN, POLD1, POLR1A, POLR2A, POLR2B, POLR2C, PON3, POSTN, PPA1, PPARD, PPFIA2, PPIA, PPIB, PPIC, PPID, PPIE, PPIH, PPM1A, PPM1B, PPM1G, PPP1CA, PPP1CB, PPP1CC, PPP1R7, PPP2CA, PPP2CB, PPP2R1A, PPP2R2A, PPP2R5D, PPP3CA, PPP3CB, PPP3R1, PPP4C, PPP5C, PPP6C, PPP6R3, PPT1, PRDX1, PRDX2, PRDX4, PRDX5, PRDX6, PRELP, PREP, PRG4, PRKACA, PRKAG1, PRKAR1A, PRKAR1B, PRKAR2A, PRKAR2B, PRKCA, PRKCB, PRKCD, PRKD2, PRKDC, PRKG1, PRMT1, PRMT3, PRMT5, PRNP, PROCR, PRPF19, PRPF8, PRPS1L1, PRPS2, PRRC1, PRSS1, PRSS23, PRTN3, PRXL2A, PRXL2B, PSAP, PSAT1, PSEN1, PSMA1, PSMA2, PSMA3, PSMA4, PSMA5, PSMA6, PSMA7, PSMB1, PSMB10, PSMB2, PSMB3, PSMB4, PSMB5, PSMB6, PSMB7, PSMB8, PSMC1, PSMC2, PSMC3, PSMC4, PSMC5, PSMC6, PSMD1, PSMD11, PSMD12, PSMD13, PSMD14, PSMD2, PSMD3, PSMD4, PSMD5, PSMD6, PSMD7, PSMD8, PSME1, PSME2, PSMF1, PSPC1, PTBP1, PTGES3, PTGFRN, PTK2B, PTK7, PTMA, PTN, PTPA, PTPN11, PTPN23, PTPN6, PTPRA, PTPRB, PTPRC, PTPRCAP, PTPRD, PTPRF, PTPRG, PTPRJ, PTPRK, PTPRM, PTPRO, PTPRS, PTPRZ1, PTTG1IP, PTX3, PURA, PVR, PXDN, PYCR3, PYGB, PYGL, PYGM, PZP, QNG1, QPRT, QSOX1, QSOX2, RAB10, RAB11B, RAB13, RAB14, RAB18, RAB1A, RAB1B, RAB21, RAB23, RAB27A, RAB27B, RAB2A, RAB31, RAB32, RAB35, RAB3GAP2, RAB4A, RAB5A, RAB5B, RAB5C, RAB6A, RAB7A, RAB8A, RAB8B, RABEP1, RABGAP1, RABGAP1L, RABGEF1, RABGGTA, RAC1, RAC2, RACK1, RAD23B, RAD50, RALA, RALB, RAN, RANBP1, RANBP10, RANGAP1, RAP1A, RAP1B, RAP2A, RAP2B, RAP2C, RARS1, RASA1, RASA3, RASAL3, RASGRP2, RBBP7, RBM34, RBP1, RBP4, RBX1, RCC2, RCN1, RCN3, RDX, RECK, RECQL, RELA, RELN, RELT, RETN, RFC2, RFTN1, RGN, RGS10, RGS19, RHAG, RHEB, RHOA, RHOC, RHOF, RHOG, RHOH, RILPL1, RIMS2, RIPOR2, RNASEH2A, RNF123, RNF130, RNF149, RNF17, RNF24, RNH1, RNPEP, RO60, ROCK1, ROCK2, RP2, RPA1, RPL10, RPL10A, RPL11, RPL12, RPL13, RPL13A, RPL14, RPL15, RPL17, RPL18, RPL18A, RPL19, RPL22, RPL23, RPL24, RPL26, RPL27, RPL27A, RPL28, RPL3, RPL30, RPL32, RPL34, RPL35A, RPL36, RPL36AL, RPL37A, RPL38, RPL4, RPL5, RPL6, RPL7, RPL7A, RPL8, RPL9, RPLP0, RPLP1, RPLP2, RPS11, RPS12, RPS14, RPS15A, RPS16, RPS18, RPS2, RPS20, RPS23, RPS24, RPS25, RPS26, RPS27L, RPS28, RPS3, RPS3A, RPS4X, RPS5, RPS6, RPS6KA3, RPS7, RPS8, RPS9, RPSA, RRAS, RRAS2, RRBP1, RRM1, RSL1D1, RSPRY1, RSU1, RTCB, RTN1, RTN3, RTN4, RTP5, RTRAF, RUVBL1, RUVBL2, S100A10, S100A11, S100A13, S100A14, S100A16, S100A4, S100A6, S100A8, S100A9, SAA4, SACS, SAMHD1, SAR1A, SARM1, SART3, SATB2, SBDS, SBNO2, SBSN, SCAMP2, SCARB1, SCARB2, SCFD1, SCPEP1, SCRIB, SCUBE3, SDC2, SDC4, SDCBP, SDF4, SDK1, SDK2, SEC11A, SEC16A, SEC23A, SEC23B, SEC24C, SEC31A, SELL, SELPLG, SEMA4B, SEMA4C, SEMA4D, SEMA5A, SEMA6D, SEMA7A, SEPTIN11, SEPTIN2, SEPTIN5, SEPTIN7, SEPTIN9, SERINC1, SERINC2, SERINC3, SERINC5, SERPINA7, SERPINB1, SERPINB12, SERPINB8, SERPINC1, SERPIND1, SERPINE1, SERPINE2, SERPINF1, SERPINF2, SERPING1, SERPINH1, SET, SF3A1, SF3A3, SF3B1, SF3B3, SFN, SFPQ, SFRP1, SGCD, SGCE, SGTA, SH3BGRL, SH3BGRL3, SH3GL1, SH3GLB1, SH3GLB2, SH3KBP1, SHANK3, SHBG, SHMT1, SIRPB1, SIRT2, SKIC2, SKIC3, SKP1, SLC12A4, SLC14A1, SLC16A1, SLC16A3, SLC19A1, SLC1A3, SLC1A4, SLC1A5, SLC20A1, SLC29A1, SLC2A1, SLC2A14, SLC2A3, SLC2A5, SLC30A1, SLC30A7, SLC34A3, SLC35F2, SLC35F6, SLC38A1, SLC38A2, SLC38A5, SLC39A10, SLC39A14, SLC3A2, SLC43A1, SLC43A3, SLC44A1, SLC44A2, SLC48A1, SLC4A1, SLC4A3, SLC52A2, SLC5A3, SLC5A5, SLC5A6, SLC6A6, SLC6A9, SLC7A1, SLC7A11, SLC7A5, SLCO3A1, SLIT2, SLIT3, SLPI, SMAD5, SMARCA5, SMC4, SMPD1, SNAP23, SND1, SNED1, SNF8, SNRNP200, SNRNP40, SNRPD1, SNRPD2, SNRPD3, SNRPE, SNTB1, SNTB2, SNX1, SNX12, SNX17, SNX2, SNX27, SNX5, SNX6, SNX8, SNX9, SOD1, SOD3, SORCS3, SPARC, SPARCL1, SPAST, SPDL1, SPN, SPNS1, SPOCK1, SPOCK2, SPON1, SPON2, SPPL2B, SPRR1B, SPRYD7, SPTA1, SPTAN1, SPTBN1, SQSTM1, SRC, SREBF2, SRGAP1, SRGAP2, SRGN, SRI, SRM, SRP54, SRP68, SRP72, SRPRA, SRPX, SRSF1, SRSF3, SRSF6, SRSF7, SSB, SSBP1, SSC5D, SSRP1, ST13, ST14, ST8SIA4, STAB1, STAB2, STAM, STAMBP, STAT1, STAT3, STAT5A, STAT5B, STAT6, STC2, STEAP3, STIP1, STK10, STK26, STK38, STK4, STMN1, STOM, STRAP, STUB1, STX11, STX12, STX2, STX3, STX4, STX7, STXBP1, STXBP2, STXBP3, SUB1, SULF1, SULT1B1, SULT1C2, SULT1C4, SULT1E1, SUPT16H, SVEP1, SVIP, SWAP70, SYK, SYNCRIP, SYNGR1, SYNGR2, SYNJ1, SYPL1, TAGLN, TAGLN2, TALDO1, TAOK3, TARDBP, TARS1, TATDN1, TAX1BP1, TBC1D10A, TBC1D13, TBC1D15, TBC1D17, TBC1D8B, TBCA, TBCD, TCIRG1, TCP1, TES, TF, TFG, TFRC, TG, TGFB1, TGFB1I1, TGFBI, TGFBR1, TGFBR3, TGM2, TGM3, THAP4, THBD, THBS1, THBS2, THBS3, THBS4, THOC2, THOC6, THOP1, THY1, TIE1, TIMP1, TIMP2, TIMP3, TINAGL1, TKFC, TKT, TLL2, TLN1, TLN2, TM9SF1, TM9SF2, TM9SF3, TMBIM1, TMC6, TMC8, TMED10, TMED2, TMED5, TMEM106B, TMEM109, TMEM119, TMEM132D, TMEM181, TMEM184B, TMEM214, TMEM50A, TMEM50B, TMOD2, TMOD3, TMSB4X, TNC, TNFAIP3, TNFAIP6, TNFAIP8, TNFRSF11B, TNIK, TNIP1, TNK2, TNN, TNPO1, TNPO3, TNXB, TOLLIP, TOM1, TOM1L2, TOP1, TOP2A, TOP2B, TP53RK, TP63, TPBG, TPD52L2, TPI1, TPM1, TPM2, TPM3, TPM4, TPMT, TPP1, TPP2, TPR, TPT1, TRA2B, TRADD, TRAF2, TRAPPC13, TRAPPC3, TRIM23, TRIM25, TRIM28, TRIP12, TRMT1, TSG101, TSN, TSNAX, TSPAN11, TSPAN14, TSPAN2, TSPAN3, TSPAN33, TSPAN4, TSPAN5, TSPAN6, TSPAN7, TTC39C, TTC7A, TTLL12, TTYH3, TUBA1A, TUBA1C, TUBA4A, TUBAL3, TUBB, TUBB1, TUBB2A, TUBB3, TUBB4A, TUBB4B, TUBB6, TUBB8, TVP23C, TWF2, TXN, TXNDC17, TXNDC5, TXNIP, TXNL1, TXNRD1, TYK2, U2AF2, UAP1, UBA1, UBA2, UBA5, UBA52, UBA6, UBAC2, UBB, UBE2D3, UBE2K, UBE2M, UBE2N, UBE2O, UBE2V1, UBE2V2, UBE3C, UBL3, UBL5, UBR4, UBTD2, UBXN6, UCHL1, UCHL3, UCHL5, UEVLD, UFC1, UFM1, UGDH, UGP2, UMPS, UNC13D, UNC45A, UPF1, UPP1, UROC1, UROD, USO1, USP10, USP14, USP15, USP24, USP47, USP5, USP9X, USP9Y, UTP20, UTP4, UTRN, UXS1, VAMP1, VAMP3, VAMP5, VAMP7, VAMP8, VARS1, VASN, VASP, VAT1, VAV1, VCAM1, VCAN, VCL, VCP, VIM, VNN1, VPS13C, VPS25, VPS26B, VPS28, VPS29, VPS35, VPS36, VPS37A, VPS37B, VPS45, VPS4A, VPS4B, VRK1, VTA1, VTN, VWA1, VWF, WARS1, WASF2, WASHC5, WBP2, WDR1, WDR26, WDR82, WIPF1, WNK4, WNT5A, WNT5B, WWP2, XPNPEP1, XPO1, XPO4, XPO7, XPOT, XPR1, XRCC5, XRCC6, XRN2, XYLT1, XYLT2, YARS1, YBX1, YES1, YIPF3, YIPF6, YOD1, YWHAB, YWHAE, YWHAG, YWHAH, YWHAQ, YWHAZ, ZBTB7A, ZC3HAV1, ZDHHC5, ZNF43, ZNF614, ZNRD2, ZPR1, ZYX
Column: mmc1.xlsx-Protein_identification-Unnamed_2
Caption: Supplemental Table S1

Paper: PMC7949255
